Gene lists read by software from the paper's tables and supplementary files (Rummagene). Names were converted to human gene symbols, whatever the organism studied; row order is not kept.

Genes (1280): MMRN1, MYLK2, PPEF1, ARHGAP15, SLCO1A2, HDDC2, BDKRB2, TTC7A, CD36, ATP6V1C2, ESAM, KCTD20, ADM, CYP24A1, LIMS1, ENPEP, POU6F2, NOG, EFEMP1, CCDC88C, GJA4, EXOC3L1, RUNX1T1, ARHGEF37, TAX1BP1, KCNJ2, PDPN, PABPC4L, PAQR8, AKAP13, MAST4, RAMP2, DLC1, EPS8L1, PRKD2, FBLIM1, SLC40A1, BEX2, RPL32, ATAD3C, PSG4, SIPA1L2, KMT2D, CDK1, RHOBTB2, VEPH1, F2RL2, HTRA1, BAHCC1, PMEL, RPL10, PDCL, ERO1A, GNGT1, RPL31, DLX5, HACD1, ST6GALNAC2, RORB, RASIP1, RPL7, TCIM, ARHGDIB, ICA1, ATP5PF, CDH6, MYL12A, CXCL9, SWAP70, SPINK5, TCF4, SPNS3, CEBPB, SLC16A1, TDRD10, LDLRAD3, NCF4, GALNT12, FRMD4A, SLFN13, CLIC6, LIMCH1, ABCA2, DENND11, ASF1A, PTPRG, CDH3, CRYBG1, SNCG, ZDHHC14, FARP1, BICD2, TMC4, FAM167B, MEF2A, SLC38A5, RAPGEF3, CRACDL, DIPK2B, GPM6B, PRSS12, CH25H, PTPRZ1, ZNF597, MARCKSL1, DAAM2, COL6A1, NHERF2, CPT1A, BMP7, SEMA7A, FAM13A, MYRIP, ANKRD18A, NRP1, ADAD2, EDNRA, VASH1, CDA, PDGFA, CLDN19, HAS1, MAPRE2, INKA1, ENPP4, PECAM1, JAG2, FGFR2, TGFB3, CHRD, BPIFB4, CRIP2, S1PR3, RANBP1, PNPLA3, RPS27, NRXN2, GFAP, ARHGAP31, GUCY1B1, PDE8A, COL4A3, REC8, FBXO32, ARHGAP4, SPTBN5, TNFRSF10C, SLC6A13, ATP10A, APC, GALNT10, STK24, RASSF5, SCUBE3, PEAK1, PCDH7, CLSPN, PALD1, HRH1, ATP1B1, BCAM, CX3CL1, FMNL3, ROBO2, FOXD2, CCDC50, PLK5, WWC2, RLBP1, DUSP4, ARID3A, FLI1, ITPRIPL2, RASAL3, TMEM255B, ERICH5, GATA2, GRAP, ROBO4, MITF, SPINK8, ARAP3, TAMALIN, SLC8A1, PCP4, CXADR, HOXC4, SLC25A29, CHD5, RPS10, ATMIN, RBM20, CSF2RA, OSBPL5, ADAMTS2, TK1, TP53I11, MYO7A, ABI3, CDT1, CXCL12, MGLL, RASGRP3, ADGRG1, LAG3, SCN3B, ANKRD23, CYB5R2, TMOD3, CAVIN1, TNFRSF4, ADGRA2, CENPB, SFRP5, GIMAP5, SERPINA5, DLX6, CACNA1H, ACKR3, GPR82, CYTH3, INPP5D, WWC3, ARL9, KLF11, GLB1L2, LZTS1, FLT1, PPP1R16B, INPP5K, MT1G, SAG, SAMD14, LMO7, SPTBN2, SLC9A5, FAM131A, NID1, CASP1, FOXO6, PRSS33, ACP6, GYPC, COLEC11, FYB2, SENP7, RILPL2, A2M, NSFL1C, ZNF676, TFEC, CLGN, GPR4, OPHN1, SYNE3, YPEL2, HTR1F, ENG, RPL18, GPNMB, GFOD1, GJC1, NOL3, RASD2, DOCK4, SHANK3, CDC25B, CHCHD10, CD209, CCDC152, PTCD3, RAPGEF2, FHOD1, CPEB4, CCDC102B, KLK10, TESC, SLC7A11, SEMA3B, SEZ6L2, TCEAL2, GPM6A, PDE1A, LRRC15, CPE, FAM110C, PLEKHG1, FXYD6, AVPR1A, LARGE2, VASP, FLT4, ITGA1, ARHGEF1, TSPAN8, FRZB, TRPM7, FGF1, PRDM16, HIGD1B, IBSP, ELK3, HCFC2, PCMTD2, TMEM204, MPZ, IFNGR1, DHCR7, RUNDC3B, CHST1, CARD16, KLHL21, DLL4, SOX10, CHI3L1, PMEPA1, BMPR2, KRT19, ANKRD30B, ATP2B2, MBNL3, RB1, FFAR4, TNFAIP6, RAB11FIP1, RAX, RASL12, PRSS35, APOBEC3D, HSPG2, INHBA, CDKL5, TEFM, TMX1, SPEG, TNFSF10, ZNF521, CSRP1, PROCR, COL4A1, VIP, FHIT, SDC4, CARD8, SUCNR1, ILDR2, ARHGEF15, BEST4, WIF1, RBP1, PLXNA2, CNN1, C1orf54, MEF2D, SLC29A4, MPRIP, GPX4, PLEKHH3, PRKCH, OGDHL, ERC2, MT1E, SH3BP5, GUCY1A1, GIMAP1, CYP26A1, IFFO1, CLUL1, CYTH2, NCKAP5, MFSD2A, AHNAK2, MEF2C, TMEM74B, EEF1B2, TRIL, MAN2B1, IGFBP4, CTSV, TSPAN18, MAP1A, SLC30A10, ABCC5, RIPOR2, APLN, DUSP26, DOCK10, PARM1, TRAF3IP3, SRGAP2C, SLC24A3, LRATD2, SH3RF2, AMTN, SOSTDC1, GRB10, SPON2, SOCS2, CCDC3, ITGA10, CD24, MAB21L1, RCN3, ATPAF1, SCD, CDRT4, ABCG2, FRMD8, IL2RA, C1S, S100A4, LCK, TAOK2, AGT, MFAP3L, ITGB8, ZNF366, ABHD2, CCL18, XAF1, RCBTB2, SLC52A3, FGD5, NANOS1, RPL24, TMEM151A, SPRED1, GPRC5A, FBP2, ACAN, SOX17, GBP4, LIPE, HBA2, PDE3A, SULT1B1, RPL35A, PRRX2, CNGB3, NHERF1, LMOD3, HEY2, PCOLCE, ACTR3C, RBMS2, FAM241A, RPL37A, TBX15, ADRB1, NETO1, CALHM5, MT2A, HHIPL2, ANGPT2, MMP11, DUSP6, TPD52L1, SLFN12, SLC4A5, NEURL1B, LRRC4, KLF16, MAP7D2, GSTP1, TMOD2, SGO1, IRAG2, EGFL7, TBC1D10C, ARHGEF2, MAP3K7CL, NUCB2, CEP70, ITGAV, ODAM, FOXS1, PLEKHO1, PEBP1, HYAL2, COL8A1, TIPE1, TRPM1, PNCK, MSMP, SVIL, SLC23A2, RARRES2, UQCRB, PAX6, SMC6, COXFA4L2, HEY1, TLCD2, ANO1, RASSF8, HAUS1, SRGAP2B, GPR161, TTR, RHOBTB3, PRSS16, ARHGEF3, SLC27A2, PTGDR, NRGN, PIANP, CASP10, MEIS2, DGKH, CCND2, NFATC2, ABCB4, TMEM72, MRPS6, FOXL2, RPS8, ZNF763, ERG, TINAGL1, FHL1, NBEA, IRX2, CDC50B, HLA-DRA, OLFML2A, PRKCZ, EFCC1, ZEB1, BEST1, CD248, ELF1, KLHL6, CRYL1, AEBP1, CPXM1, AFAP1L2, GIMAP7, ALPK2, JAM2, SYNPO, DNER, ETS1, ENPP2, MFNG, STARD4, TMEM273, SOX9, APOD, FAM110D, EGFLAM, ACTA2, SCGB1D2, TYR, PDS5B, KCNAB1, ENPP5, RBBP8, BAMBI, HIP1, SLC2A11, MPZL3, NDST1, PLEKHH1, CXCR2, NOTCH3, UACA, FMN2, DSG2, NEDD4, TOMM7, BCO1, MET, TMEM119, PLCG2, OTX2, PREPL, CA5A, EOMES, ACTG2, IL33, NOVA2, ZNF852, CDKN1C, HSPA12B, REM1, MGP, SHLD1, HOOK1, NOSTRIN, SLC6A15, HLA-DQA1, FOXP1, NMNAT2, ACVRL1, HOMER2, FSCN1, AGAP2, LPP, TMEM98, LRRC55, LYST, ITM2A, GJB1, GRM8, OAS2, RPL5, MAP3K15, SNRK, SHROOM4, RNASE6, TPM4, DPEP1, JARID2, PLAAT3, LPAR4, SH2D3C, DDIT3, CD93, GLS2, CST3, SLC6A1, MELTF, LIMS2, GIMAP8, VWF, FAM78A, CBR4, COX7C, SOX18, SLC43A1, SLC18B1, NPNT, SNAI2, RNF13, RORC, CDC27, COL14A1, LAMA4, KCNE3, TLCD4, RPE65, BCL6B, NLRC3, ENO2, CDHR5, KANK2, PCLO, LRRC32, NOTCH4, TBX1, GSTO2, CPA4, HEXA, APLNR, EMP1, SLC5A3, CAV2, ISLR2, WBP2, SNRPN, ANLN, CD82, CCNJL, DSP, LMCD1, ICAM2, TRDN, MS4A7, SEPTIN6, CLU, MICAL2, COL18A1, PSTPIP1, EZR, SERPINE3, COX8A, SLC27A3, CSPG4, LIMA1, C4orf33, SLC43A3, SLC16A12, RAB3IP, HOXC6, LINGO1, C1QL1, NELL2, ALAD, ADAMTSL2, RPL19, LDB3, SSTR2, LMO2, ANGPT1, BICDL1, CLEC11A, SGO2, FXYD1, ARL2BP, MAPK11, SUSD2, RPS2, MCFD2, MCAM, RASSF6, SGCA, HGF, ID3, CCM2L, CRX, PLIN2, PCDH1, FDCSP, CCDC69, SP140L, GJA5, PPARGC1A, SSX2IP, PTGIR, DNAH14, RFX8, KCTD15, IMMP2L, RASGRP1, TSTD1, BGN, ANKRD50, EPB41L4B, MST1R, ATP5MC2, TEX2, GPC2, FILIP1, TNS2, SYNPO2, GIPC3, KIF15, NPC2, IRS2, PKIA, GLIS3, GABRD, TRANK1, WAS, NIPSNAP1, JPH2, THSD1, COL8A2, KCTD4, EMCN, TRIB1, CLTRN, ATP10B, RCSD1, LMO1, LRAT, EBF1, EDNRB, SLC4A10, PDE1B, ITGB4, SEC14L2, COLGALT1, LNPEP, TAGLN, FOXC2, TRPM3, SULT1C4, RAMP3, FERMT2, PODNL1, SHB, CFAP91, SLC6A20, IRAG1, BSG, MYORG, LHX6, KLK11, CACNA1C, CLEC3B, SPC25, ADGRL2, MAML3, IL3RA, LEF1, PCSK1N, CNTNAP2, SLCO2B1, APOL3, HBB, THY1, C1R, ATP1A2, CAMSAP3, LMNTD1, PGM2L1, VTN, RGN, CX3CR1, IRAK3, LCP2, SPARCL1, RAPGEF5, RYR1, PREX2, TBX18, MPZL2, TTC3, ARHGDIG, CPXM2, NPDC1, SMAD1, FOLH1, ROM1, KCNQ1, PPP4C, IGSF9, SPOCK2, DCLK3, COL6A3, CORO1A, ASPN, CALCRL, ERICH2, RASGRP2, ZIC1, ELMO1, TLL1, RARRES1, ZNF235, DOCK6, IGF2, COLEC12, LHX2, RRH, TRPC6, MAOB, MSN, NOS3, VSTM4, CYTH4, SEPTIN3, ADGRF5, FCGR3B, PEAR1, MYH11, LRRC42, HBA1, WWC1, MYO1B, NEDD4L, GPSM3, PTP4A3, CCDC85C, C1orf115, CARD10, NWD1, HAPLN1, CTNNB1, FXYD3, SOX7, CAVIN2, RBP7, SCG5, PCDH17, F5, ITIH5, DNAJC17, ABCB1, RGR, PTPRB, EBF2, SCHIP1, FAM13C, ADM5, ST13, SIX1, APOL1, BTN3A3, SLC22A8, IFNAR2, FZD8, HIC1, EMX2, ADCY4, RGS5, CAVIN3, GRID1, DYSF, HLA-DRB5, PDE9A, TMEM164, RAB27A, GPIHBP1, CTH, SLC6A8, ADTRP, PTGDS, MAN2B2, CLSTN2, CFI, TXNIP, ALKAL2, PKP1, OSBPL1A, HSPD1, DRAM1, OLFML3, AGFG2, CHRNE, IFTAP, LRRTM2, CDC20, ECSCR, SLC39A12, CYP4F11, ACKR1, PSMB7, EPS8, BTC, GAS2L3, HJURP, GPR85, SLC13A3, LYPD6B, FLRT2, PROB1, KLC3, GDF11, FAM161A, RDH10, TYRP1, YES1, LFNG, RGMA, KCNMB1, RELL1, MRTFB, ARHGAP6, DEPTOR, RPLP1, PGF, BTNL9, ARHGEF17, REEP5, CLEC14A, GALNT18, HRC, CD99, ALDH1A3, SPOCK1, SLC2A1, LGI2, ADGRL4, INTS12, SCN4B, GLUL, CA11, DCT, F2RL3, ECE1, ATP8A2, RFX5, RASSF3, SPRY2, PLXND1, KANK3, PPP1R14A, TPPP3, PLEKHG2, CRISPLD1, RPL26, HECW2, PLXDC1, SFRP1, SEMA3F, PLA2G2A, RALB, ARRDC5, SLC24A5, SLC2A6, CD200, NR2F1, COL4A2, RNF152, TFPI2, GRK5, GGA2, CHADL, CYSLTR2, DACT3, IRX1, PKD1L2, MECOM, STAT4, MLANA, GUCY1A2, THBS2, CLIC2, AFAP1L1, SELENBP1, RPS6KA6, COL5A3, TCEAL7, CYSLTR1, HILPDA, RNF125, CNKSR2, SLC4A2, COL1A1, NHLRC4, SELP, ATP2B1, NUAK1, CDH1, GLI2, TNFRSF21, ZNF467, PLAAT1, BMP4, SREBF1, AHCYL2, MYH9, PLVAP, IFI16, PCBP4, MLKL, RPL36A, LYPD6, SLC45A2, CDK8, NPR1, MAB21L2, RGS12, RAP2A, ADCY7, ZFHX3, WRAP73, KIF17, CD34, CYGB, COL6A2, SMTN, TIE1, UNC5C, ZBTB46, CETP, SETBP1, CTSK, EMILIN1, CABP1, IGFALS, ANGPTL4, PODXL, TMEM44, NRARP, RPRM, HEYL, LAMC1, SMOC1, SQSTM1, MAL2, NGFR, DHRS3, ZIC2, HSPA4L, KCNE4, TCF15, JAG1, PRR5L, DLGAP5, SERPINF1, TMEM59, ODF2L, PCDH12, SOWAHA, HNF4A, FJX1, C2orf72, CSRP2, ATP8B1, ATP2A3, IFFO2, APCDD1, A4GALT, MYOCD, SHISA8, PRRT1, ZNF283, TAL1, COL3A1, SERINC4, ALPK3, MTCL1, RBFOX2, TRIM5, OR51E1, KCNJ13, MYOM1, ZNF106, COL20A1, SUSD6, PDE2A, FPR3, RBM47, LDB2, GPR20, EFNB1, STARD8, ARHGAP26, MMP25, COL1A2, VWA1, CDH5, CA14, SEPTIN11, EVA1B, MDFI, APOBEC3C, OAF, NRN1, PREX1, ESM1, NXPH4, PRNP, VSIG2, PIEZO2, PFKFB2, EEIG1, B4GALNT4, INMT, TMED10, SMIM10L2B, CCRL2, SLC16A8, MMRN2, ACO1, KALRN, TCF19, CDO1, TTLL4, RPS19, CP, ENPP1, DMRTA1, PLD5, CRISPLD2, KIAA0040, AOC3, CLIP4, HSDL2, CHST13, KDR, CLDN5, PBX3, TBXAS1, MMP9, STRIP2, ABL2, MYCT1, HAPLN3, TEK, CBX2, ADAMTS4, NR2F2, ARHGAP29, SRARP, COL15A1, NACA, KNOP1, FRMD3, SLC2A4, GIPC2, FAM124A, GAS2L1, LYSMD2, SEMA5A, FOXC1, CRYAB, UBR1, PARD3B, HRCT1, RELN, ERMN, ECM2, ATP1A3, ZNF423, NR5A2, SEMA6A, SIPA1, USHBP1, GNGT2, KIF26A, HSBP1L1, ALDH1A2, ZNF703, KIF14, FCN1, SH3PXD2A, TGFBR2, QPCT, TMEM139, PDE7B, GIMAP4, WFDC2, DOCK9, STK32B, GRB7, LRRC8C, ADIRF, NRROS, UBE2C, SLC12A6, FRY, ZNF326, TSPAN10, SEMA3C, PHLDA2, DGKZ, SEC14L1, RHPN1, SHE, GJC2, INSR, FMO3, HMCN2, RIMS2, NOTCH1, PLPPR4, CXCL14, AQP1, NYX, GLI1, VEGFA, TBX2, CPNE5, ANO2, PARVB, FUT1, RPS15, TPRN, RIMS1, PLLP, KCNN3, PRKD3, SLC14A1, SEMA6B, MAGI1, OLFML2B, ADCY1, CDH19, LGI4, FBXO2, SLFN5, ABCA5, FAM43A, SIX3, ADGRG6, RPL37, PNP, LPAR6, RBM5, DAAM1, B3GAT1, EFHD1, NES, TCP1, SLCO2A1, GRIA2, ENTPD1, NXPH3, PENK, FMNL2, SERTAD4, SLC5A5, PDGFB, PTH1R, SYTL2, EFNA5
Column: 41598_2021_97970_MOESM4_ESM.xlsx-SuppTable3B_DIFF_EXPRESSED-ENSEMBL_ID
Caption: Supplementary Information 4

Genes (1287): DHRS3, COXFA4L2, HSPA4L, SLC4A2, ARHGAP4, RAMP3, CHRD, FAM43A, SLCO2A1, PCDH7, PODNL1, CPT1A, RBBP8, PROB1, LEF1, SEMA6B, CFAP91, FLT4, ASPN, OAF, ESM1, ATP10A, GPC2, GAS2L1, CX3CR1, RIPOR2, TBXAS1, HRH1, PARD3B, EZR, RCBTB2, RPS19, DIPK2B, PLVAP, ANO1, YPEL2, INTS12, FXYD1, PENK, FHIT, NEDD4L, CYSLTR1, EFHD1, LGI4, RPL32, SLC29A4, RAB27A, CARD10, FCGR3B, SPOCK1, FBXO32, SCG5, FFAR4, FJX1, GYPC, LAMA4, RPL26, ETS1, PIEZO2, ARHGAP6, SYTL2, TPD52L1, PEAR1, RPS27, PRSS16, C1R, RNF13, F5, CDO1, ADGRG1, TMEM204, SOX9, APCDD1, CYP4F11, TMEM59, MYORG, SEPTIN6, CLU, SEC14L1, RPL37A, CPNE5, CLDN5, PIANP, SLC27A2, RUNX1T1, SYNPO, DLX6, CHRNE, GRB10, SPEG, OSBPL1A, ANGPTL4, DPEP1, FERMT2, TRIL, ZBTB46, SPNS3, FXYD3, ATAD3C, RAX, KRT19, MAB21L2, CTSK, CDRT4, COX8A, ADAD2, ALDH1A3, TK1, NR5A2, SLC43A1, RASIP1, CLGN, CYP24A1, TXNIP, DNER, ACO1, ABCA2, PLXDC1, DHCR7, SLC7A11, COL6A3, TTR, MT1G, WFDC2, TEK, VEGFA, PRSS35, RRH, RARRES2, SERINC4, ZNF676, CBR4, RAB11FIP1, TLCD4, SH3PXD2A, PLIN2, EFEMP1, STK24, TNS2, ARID3A, LRRC15, RELL1, NANOS1, APOBEC3C, FMO3, CYB5R2, ATP8A2, XAF1, BEST4, PCDH1, UNC5C, SLC2A11, ARHGAP26, SLC16A1, COLEC12, MICAL2, TLL1, C4orf33, KIAA0040, CDC25B, SRGAP2B, GPM6B, SHLD1, EDNRB, PTGDS, APC, THY1, ABCC5, LINGO1, GJA4, FAM78A, SNCG, IFI16, MAN2B1, DNAJC17, DUSP26, RGR, HYAL2, NCKAP5, GIMAP1, ATP1A3, GRID1, PDE9A, NETO1, CDA, PMEL, TAGLN, BICD2, LRRC8C, MAP3K15, CXCL14, EGFL7, GPIHBP1, CYSLTR2, CSRP2, RHOBTB3, BSG, PLAAT1, RASGRP2, SNRPN, LMOD3, SFRP1, MET, PLD5, APLN, ZNF597, GIMAP7, CEP70, PGF, DUSP4, RARRES1, ITGB8, PCDH17, GPR85, IRAG2, COL3A1, ADCY1, CASP1, CDH19, OLFML3, PTH1R, PLEKHO1, VASH1, CD200, GRK5, ERC2, INPP5D, PRRX2, IL2RA, LMCD1, TRPC6, C1orf115, KIF17, BEST1, GJC2, ITGB4, HGF, POU6F2, ANGPT2, FCN1, VWA1, C1QL1, MMRN1, CYP26A1, NOG, PRDM16, TINAGL1, FRMD4A, RPL10, GATA2, LARGE2, WRAP73, NGFR, FAM161A, STRIP2, PNCK, CYTH4, LPP, TRPM7, LRRC55, LRATD2, SERPINE3, FBXO2, KNOP1, RBP1, COX7C, MPZL2, SLC4A5, SCHIP1, CDKL5, NR2F1, BMPR2, MAP1A, IRAK3, TPM4, PAX6, SP140L, CCDC85C, TMEM72, NPDC1, IL33, ZNF283, ARHGAP31, ACKR3, BMP4, JAG2, RGMA, SLFN13, CRX, FRZB, ABL2, TIPE1, LRAT, TMEM273, LMO2, ISLR2, HJURP, SLC6A15, ATP5PF, PPP1R14A, CD34, GGA2, PEBP1, FMNL2, ADTRP, KIF26A, SHE, AGFG2, INHBA, ERO1A, SPRED1, RASD2, JAM2, SFRP5, LRRC42, SH3RF2, SEMA7A, REEP5, DOCK9, FRY, HRCT1, GPNMB, EFNA5, AGAP2, NHERF2, SLC24A3, BTNL9, COL4A1, HIC1, ACTA2, GRAP, NDST1, PRSS33, EGFLAM, SEMA3B, ADGRL4, DLGAP5, NOSTRIN, CHD5, ZNF235, SOWAHA, CHST13, TMED10, CPA4, IGFALS, CX3CL1, MMP9, SWAP70, GUCY1A1, HTRA1, JARID2, GSTP1, COL4A2, BTC, WWC1, CNTNAP2, MGP, BAMBI, NEDD4, TESC, SLC12A6, TSPAN8, F2RL2, THSD1, TAOK2, CA14, TMEM151A, CEBPB, FBLIM1, FLRT2, PTGIR, CXCL9, MMP25, PCP4, ENO2, OGDHL, HIP1, TNFRSF4, SHB, ERICH5, GUCY1A2, SLC5A5, TMX1, PPEF1, CARD8, ARHGEF3, GLUL, MITF, CLSTN2, ARAP3, ZEB1, GALNT18, PNPLA3, EOMES, LYPD6B, GPM6A, PNP, CDHR5, DOCK4, WWC3, SPINK8, FYB2, TMEM255B, ROM1, CACNA1H, GJC1, SOCS2, TCEAL7, KCTD20, ABCG2, PRKCH, BMP7, ABCA5, EXOC3L1, NOVA2, TSPAN10, IGF2, RHOBTB2, ARHGAP15, ARHGAP29, YES1, ACAN, NOTCH1, SEMA3F, EMP1, EMILIN1, TRIM5, KLHL6, ZNF366, GFAP, MPZL3, PSTPIP1, PLEKHG2, CORO1A, MAGI1, REC8, TEFM, FRMD8, SLC5A3, SOD2, MEF2A, NXPH4, CDK1, SERTAD4, COLEC11, B4GALNT4, RPL36A, ENPP2, BDKRB2, CTNNB1, SQSTM1, INKA1, GNGT1, LCK, IL3RA, PRSS12, TBX1, CLUL1, SMAD1, IRAG1, EFCC1, EPS8L1, LIPE, PCSK1N, CRYL1, EBF2, RBFOX2, SLCO1A2, CCDC88C, RLBP1, EDNRA, PRR5L, HACD1, CHADL, SLC9A5, RBM20, GPSM3, NCF4, TTC3, CLDN19, NOS3, TTLL4, CST3, IGSF9, HILPDA, FOXD2, CNGB3, ACVRL1, RPL18, LMO7, ZNF703, CD93, ID3, ARHGDIG, GNGT2, LYST, B3GAT1, TYR, PDCL, CDK8, HAPLN1, KIF15, GABRD, KDR, LMO1, ATP5MC2, TMEM74B, SLC6A13, SLC8A1, PREPL, FAM131A, CRACDL, COLGALT1, CFI, HOMER2, WWC2, RPRM, DOCK6, ADCY4, A4GALT, RBMS2, CSF2RA, LDLRAD3, IFFO2, ADGRA2, TAL1, OSBPL5, SEMA5A, MFSD2A, TCP1, RPL5, MEF2D, PABPC4L, HLA-DQA1, ARL2BP, NOTCH3, COL18A1, KIF14, RAPGEF5, SLC45A2, ITGAV, ADM, RFX8, FOXL2, RALB, DLX5, CDC20, ELK3, NBEA, FMN2, ZNF467, CLTRN, CD209, RGS12, ODAM, NWD1, SMTN, IGFBP4, CYTH2, GPR161, BAHCC1, HLA-DRA, ADAMTS4, SENP7, PHLDA2, RPL35A, RASSF8, WBP2, GIMAP5, PDE3A, HDDC2, CALCRL, LHX6, DUSP6, CCDC102B, TAX1BP1, CAV2, CPXM1, KLK10, TBC1D10C, SNAI2, CRIP2, PBX3, PSMB7, PKP1, COL8A1, DSG2, ZNF763, COL8A2, IFNAR2, ENG, SHISA8, FGD5, DLL4, MYH9, RANBP1, SEZ6L2, SGCA, ERMN, CCDC3, BGN, SLC30A10, HOXC6, ECE1, ODF2L, TMEM44, TP53I11, APOD, PRKCZ, ZNF106, SLC24A5, OPHN1, SVIL, CABP1, ADIRF, DLC1, PDE1A, TBX18, TMOD2, HSPD1, TPPP3, SLC4A10, FPR3, IFFO1, NES, HEYL, ST6GALNAC2, ICA1, RPS10, GIMAP4, GALNT10, NXPH3, EPS8, PLA2G2A, RORC, S1PR3, AVPR1A, TNFRSF21, SLC22A8, GRB7, GIPC3, GJA5, ABI3, ITGA1, EEF1B2, MSMP, ANGPT1, SYNPO2, SCUBE3, ATP10B, SLC16A8, FOXS1, CPXM2, KCNAB1, ECM2, CH25H, ELF1, PRNP, CLSPN, KCNN3, CETP, PDGFB, CENPB, CDKN1C, SLC6A20, AMTN, ENPP5, FOXC1, FBP2, CA11, ITGA10, VTN, IRX2, TNFSF10, TTC7A, MYOCD, ECSCR, CNN1, TNFAIP6, BICDL1, STK32B, RHPN1, PTPRG, HTR1F, GAS2L3, SIPA1, OAS2, TSTD1, CNKSR2, CP, PEAK1, PCLO, EFNB1, VASP, SPC25, SREBF1, ENPP4, ANO2, CARD16, CD82, AEBP1, PCMTD2, SEMA3C, ARRDC5, SHROOM4, PDGFA, SHANK3, GLIS3, DCT, GIPC2, AGT, FHL1, TRAF3IP3, PLK5, RASAL3, SLC23A2, ATP1B1, MYRIP, ABHD2, HAPLN3, INSR, RPS15, ITIH5, LDB3, AFAP1L2, SMC6, ZNF423, LAMC1, DGKH, NYX, ATP2B2, RASSF5, WIF1, CDH1, SOSTDC1, GDF11, RCN3, FXYD6, ADGRL2, PDE1B, CSPG4, ANKRD30B, CSRP1, IBSP, IRX1, ZIC2, DDIT3, MFAP3L, DRAM1, DOCK10, PCDH12, DYSF, SEPTIN3, NRN1, TMEM139, GFOD1, SLCO2B1, SULT1B1, SETBP1, DEPTOR, DNAH14, CCDC152, NRROS, TRIB1, PCBP4, IFNGR1, ALDH1A2, ANLN, CTH, RBP7, TAMALIN, PTPRZ1, UQCRB, C1S, COL20A1, LCP2, KLC3, SLC6A1, CTSV, SH3BP5, KCNMB1, SGO2, HHIPL2, CRYBG1, PRKD3, CLEC14A, RAPGEF3, ENTPD1, THBS2, PLXND1, TDRD10, MAML3, FDCSP, CDT1, SEC14L2, LZTS1, TCEAL2, TGFB3, PDE8A, DAAM2, MPZ, MEF2C, VSIG2, C2orf72, MAL2, PRRT1, FAM241A, FILIP1, ALAD, PALM2AKAP2, AFAP1L1, STARD4, COL5A3, CYGB, SPTBN2, ZIC1, HSPG2, SEMA6A, TMEM98, LMNTD1, CAMSAP3, FSCN1, LIMS1, PPP4C, TCIM, LYPD6, MEIS2, PPP1R16B, GPR20, INPP5K, PGM2L1, PDPN, RNF152, SCD, NRXN2, HYDIN, CRISPLD1, PKIA, PARM1, SLC27A3, EVA1B, NR2F2, SCGB1D2, MBNL3, SLC52A3, BCAM, ACP6, LHX2, FHOD1, AOC3, MELTF, ABCB1, RNASE6, NMNAT2, PLEKHG1, DGKZ, KCNQ1, ELMO1, GBP4, ITM2A, FOXO6, ALPK2, NLRC3, TSPAN18, ANKRD50, SUCNR1, RPL24, WAS, KCTD15, NSFL1C, SOX10, APOL1, ACTR3C, MYCT1, USHBP1, ADCY7, VIP, FAM110C, SRARP, CHST1, FRMD3, KLHL23, CASP10, CALHM5, MAN2B2, CD24, TRPM3, TMC4, ACTG2, TMEM119, RORB, NOL3, IFTAP, FOXC2, FAM13A, ERICH2, OLFML2B, HEXA, OTX2, NHERF1, HBA1, MAPK11, TRANK1, ASF1A, SOX17, CLEC11A, GRIA2, MTCL1, BCL6B, MAP3K7CL, NELL2, SRGAP2C, COL1A1, RASSF3, RAPGEF2, CLIC6, NUCB2, FAM13C, CHCHD10, CACNA1C, SLC6A8, CCND2, ACKR1, HRC, CDH3, TGFBR2, ATP2A3, ITPRIPL2, CPEB4, KCNJ2, FARP1, PECAM1, GIMAP8, TFEC, LFNG, FGF1, ICAM2, CLIP4, STAT4, COL14A1, S100A4, MCAM, ABCB4, RELN, SLC14A1, FAM110D, MARCKSL1, SEPTIN11, GLI2, FMNL3, MPRIP, ARHGDIB, TYRP1, FOLH1, ARHGEF1, EMCN, CBX2, CRYAB, RAB3IP, SELP, MYL12A, CD248, PLEKHH3, LPAR4, GALNT12, PFKFB2, RPE65, AQP1, FLI1, FAM124A, NPNT, CXCR2, ST13, MT1E, MFNG, GLI1, COL6A1, ADAMTS2, SIPA1L2, MGLL, SPARCL1, ARHGEF37, PLPPR4, BEX2, PROCR, ATPAF1, GJB1, SLC40A1, CCDC80, PLXNA2, NHLRC4, KCTD4, CDH5, SLC18B1, NRARP, PSG4, SLC2A6, NPC2, FOXP1, F2RL3, RYR1, STARD8, MYO1B, IMMP2L, NOTCH4, EEIG1, NCOR2, PMEPA1, SULT1C4, CDC50B, ARL9, LRRTM2, PLLP, SLC16A12, ARHGEF2, KLF16, KCNE4, EPB41L4B, QPCT, HBA2, DACT3, KMT2D, SMIM10L2B, CRISPLD2, NEURL1B, ESAM, LAG3, RIMS2, MRPS6, SPOCK2, BTN3A3, HAS1, ATMIN, SCN3B, UBE2C, HLA-DRB5, NID1, TRDN, SGO1, TPRN, LRRC4, AHCYL2, SPINK5, SPTBN5, HAUS1, SLFN5, PREX1, RPL31, DAAM1, JAG1, COL4A3, VWF, CCM2L, SERPINF1, CA5A, SUSD6, GUCY1B1, ADGRG6, NRP1, APOBEC3D, HSPA12B, OR51E1, SLC43A3, PAQR8, ATP2B1, LDB2, CAVIN3, ADGRF5, MCFD2, ATP8B1, KANK2, RASSF6, GRM8, PKD1L2, CDC27, TIE1, CAVIN1, CPE, PALD1, ZNF521, LYSMD2, KLF11, HSBP1L1, HSDL2, RASL12, GLS2, FAM167B, HMCN2, PARVB, TBX2, ZNF852, RUNDC3B, AHNAK2, PTGDR, CLIC2, CCDC50, SPON2, FGFR2, RBM5, CLEC3B, ROBO2, CXCL12, RIMS1, FZD8, MMRN2, SIX3, HBB, MS4A7, TRPM1, RASGRP3, UBR1, RPS8, MAST4, PTPRB, MRTFB, VSTM4, TBX15, A2M, APOL3, ALKAL2, HECW2, JPH2, ALPK3, MT2A, LRRC32, SLC39A12, RPL37, SLC2A1, RB1, GPX4, OLFML2A, ADAMTSL2, LIMA1, SLC13A3, RPS6KA6, MMP11, MECOM, GLB1L2, RGS5, HNF4A, INMT, SOX7, CD36, PCOLCE, COL6A2, RAP2A, HEY2, NFATC2, TCF4, NUAK1, RAMP2, ARHGEF17, MST1R, MSN, SSX2IP, PODXL, SLC38A5, MAB21L1, LIMCH1, RPLP1, COL1A2, DMRTA1, EXOC3L2, ADM5, SAMD14, HIGD1B, RPS2, KCNE3, PTP4A3, FUT1, RGN, SAG, MLANA, HCFC2, HOOK1, MAPRE2, SUSD2, GSTO2, ANKRD23, SYNE3, ANKRD18A, RDH10, RBM47, NPR1, MLKL, NIPSNAP1, TOMM7, ATP1A2, CHI3L1, PDS5B, TLCD2, PREX2, LIMS2, KCNJ13, HOXC4, ROBO4, TMOD3, SELENBP1, SDC4, TNFRSF10C, PTCD3, APLNR, VEPH1, TFPI2, SOX18, PLEKHH1, NRGN, PDE7B, COL15A1, LNPEP, SIX1, CAVIN2, SLC25A29, RPL19, PDE2A, CCDC69, UACA, NACA, ENPEP, PLCG2, ZFHX3, MYOM1, CCNJL, MYH11, RASGRP1, AKAP13, RILPL2, ILDR2, TMEM164, HEY1, SH2D3C, DSP, RCSD1, DCLK3, MYLK2, ENPP1, TEX2, BCO1, MAP7D2, SCN4B, REM1, LPAR6, EMX2, PRKD2, ADRB1, SPRY2, GPR82, ERG, CDH6, RPL7, CCL18, RFX5, KANK3, MDFI, RNF125, CXADR, MAOB, TCF19, ARHGEF15, KLK11, KALRN, CCRL2, SSTR2, CD99, PLAAT3, LGI2, SERPINA5, SNRK, FLT1, TCF15, C1orf54, BPIFB4, DENND11, MYO7A, GPR4, PPARGC1A, GPRC5A, ATP6V1C2, SLC2A4, CYTH3, ZDHHC14, EBF1, SLFN12, IRS2, ZNF326, SMOC1, KLHL21
Column: 41598_2021_97970_MOESM4_ESM.xlsx-SuppTable3B_DIFF_EXPRESSED-Gene_symbol
Caption: Supplementary Information 4

Genes (818): BDKRB2, TBX18, CDKL5, PRKD2, RASL12, FAM110D, FRMD4A, FJX1, NRARP, SEMA3F, GFOD1, CLEC3B, LRRC4, RASGRP2, LINGO1, ITGA1, JAG1, SAMD14, MYLK2, FRMD3, SIX1, RIPOR2, UBE2C, RHPN1, SEPTIN11, WWC3, ARHGEF15, CACNA1H, CYSLTR2, ITIH5, EGFL7, RASD2, NOTCH4, UNC5C, COL4A2, SLC14A1, DNAJC17, FHL1, SHE, KCNJ2, APLNR, ICA1, TMOD3, A4GALT, CPXM1, ARL2BP, KIF17, PRR5L, PDE9A, NMNAT2, ATP2B1, GALNT18, PLXND1, TP53I11, RBFOX2, IRAG2, CCRL2, CASP10, ARRDC5, TRANK1, VWF, SELP, AOC3, CCDC102B, PRKD3, ADIRF, TMOD2, CXCR2, SOX18, MDFI, SOX7, IRX2, TIE1, INSR, ANKRD23, CDA, TNFRSF4, NR2F2, RBMS2, LPAR6, ENTPD1, PPP1R16B, YES1, SHROOM4, EBF1, ADGRL4, AGAP2, SCHIP1, HCFC2, CXCL9, SPINK8, LPAR4, LCP2, MEF2C, ODF2L, ACKR3, PTGDR, MPZ, ARHGAP31, SEMA6A, COL6A3, ADGRF5, RILPL2, KCNQ1, TNFAIP6, DYSF, AEBP1, ICAM2, LRRC8C, VSIG2, TMC4, MBNL3, PTH1R, SEMA5A, LFNG, MPZL3, ANGPT1, PRKCH, A2M, NCF4, GABRD, SETBP1, VIP, GRAP, FOLH1, PREX1, TNS2, COL5A3, PEAR1, CORO1A, SPRED1, ARHGAP4, SYTL2, RFX5, JPH2, PECAM1, ACKR1, RGS5, LDLRAD3, KLF16, AGFG2, TIPE1, ECSCR, SNRK, NOTCH3, MYCT1, IL2RA, IFI16, CYTH4, ITGA10, TBX15, MYH9, MFSD2A, CX3CR1, PLCG2, CACNA1C, ADCY4, TCF19, PDE1B, SYNPO, HAUS1, BAHCC1, BMPR2, FARP1, GIMAP8, CD200, SH3PXD2A, RCBTB2, FGD5, GIPC2, JAG2, PTGIR, DAAM2, COL14A1, GPR4, APOBEC3D, GPR161, CAVIN3, BGN, GUCY1A2, SLC8A1, MEF2D, DCLK3, ZDHHC14, COL6A2, HJURP, HSPA12B, RAPGEF2, CXCL12, FXYD1, CYTH3, LZTS1, EDNRA, PLVAP, VSTM4, KCNMB1, ECE1, KCTD15, IFFO2, PMEPA1, OAF, DPEP1, HMCN2, LMOD3, ZIC1, PLEKHG2, PCDH17, CTNNB1, GPR82, GYPC, CPNE5, ALPK3, MFNG, ANO1, SNCG, PNP, SPARCL1, SEMA7A, PTPRB, ZFHX3, PPP4C, CLDN5, IRAK3, KANK2, AGT, F2RL3, COLEC11, FFAR4, ISLR2, ZNF703, RNASE6, GUCY1B1, GPIHBP1, ENPP1, TRAF3IP3, GLI1, PPEF1, ARHGAP15, PCDH1, NXPH3, HEY1, MSN, PALD1, EDNRB, ZNF763, RAMP2, RAPGEF3, RASSF3, OLFML2B, ADGRA2, TSPAN18, HRCT1, COL15A1, TMX1, FRMD8, NUAK1, SPC25, PCOLCE, MMRN1, NOTCH1, RFX8, SOCS2, FAM43A, NRP1, GRID1, GJA5, OAS2, CBX2, ARHGEF2, HEYL, C4orf33, SWAP70, SRGAP2C, EMCN, ATP1A2, GRK5, LYST, RBP7, TCIM, SLC43A3, ZNF235, SUSD6, RASSF5, FMO3, FBLIM1, TCEAL7, RELL1, FGF1, CCNJL, PDE2A, SHLD1, LDB2, BTNL9, CCDC50, MARCKSL1, HBA1, TMEM255B, CDC27, APCDD1, ASPN, LYSMD2, HEY2, TGFBR2, SIPA1L2, PDGFB, JAM2, MYOM1, PDS5B, FCGR3B, NDST1, RCSD1, COL6A1, IFNAR2, NOS3, GIPC3, GIMAP1, GRB10, SVIL, NPR1, TK1, NID1, IBSP, SLC27A3, LPP, GPR20, SP140L, RASGRP3, SERTAD4, IFNGR1, LDB3, ABI3, CLIC2, TDRD10, MYOCD, CHST1, TMEM119, ANGPT2, CALHM5, SENP7, CRISPLD2, LNPEP, S1PR3, COLGALT1, FAM131A, DIPK2B, POU6F2, DOCK9, SLC7A11, MAN2B1, HIP1, HBB, LAMC1, SLCO2B1, FXYD6, FAM167B, CDK1, SCUBE3, CLSPN, SOX17, STARD4, EOMES, MECOM, PLEKHO1, TAOK2, SH2D3C, PREX2, CETP, TMEM273, COL1A2, PROCR, KMT2D, CLEC14A, HLA-DRB5, SLCO2A1, MMRN2, JARID2, TGFB3, COL18A1, NPNT, MCAM, PTP4A3, CA5A, RASAL3, LRRC55, TXNIP, MMP25, RNF152, TBC1D10C, SUSD2, CCND2, NOVA2, MAST4, TAGLN, SLC6A1, OLFML2A, PGF, ZEB1, SHANK3, CYGB, ENG, FLI1, ADAMTS4, FERMT2, ZNF423, SGCA, CDK8, EMILIN1, LCK, DNER, EMP1, PDE7B, MYL12A, DGKH, PLEKHG1, CSRP1, KLF11, ALPK2, LAMA4, CPT1A, MAP1A, FAM13C, CD209, PLEKHH3, CRACDL, EBF2, NEURL1B, COL3A1, HGF, KIAA0040, FHOD1, NHLRC4, NLRC3, LMCD1, TEFM, CARD10, EPS8, DOCK6, TMEM44, LIMA1, GIMAP5, TCF15, SGO2, LGI4, DEPTOR, NR5A2, CCDC69, TRPC6, CD34, EMX2, AQP1, KANK3, ZNF852, BTN3A3, SULT1B1, MS4A7, SCN4B, SPTBN5, SUCNR1, PDE3A, BCAM, BCL6B, SULT1C4, KCTD20, RBM5, LIMS1, MAPRE2, ZNF283, ANLN, PDE8A, MMP11, UBR1, VWA1, FOXP1, KCNE3, USHBP1, PSTPIP1, RNF125, EFCC1, ARID3A, SLFN12, CNTNAP2, CDC25B, INTS12, GPR85, UACA, HAPLN3, TBX1, CYSLTR1, ARHGEF1, CDC20, ATP2A3, CRIP2, SEC14L1, FRY, NRGN, CALCRL, CX3CL1, CCDC3, ADGRG1, ATAD3C, PLXDC1, PRSS35, IRX1, WIF1, GJC2, NGFR, KDR, SEPTIN6, CARD8, IGFBP4, ZIC2, NPDC1, NES, PODXL, DACT3, MYORG, ZNF467, PIEZO2, MEF2A, RASGRP1, COL4A1, TAMALIN, TMEM74B, SRARP, HOXC6, VASP, RAP2A, EVA1B, TRDN, FOXS1, MRTFB, ADAMTSL2, SLC40A1, THBS2, HBA2, FCN1, SMAD1, KIF14, ARHGAP29, RB1, ANO2, SMOC1, ZNF366, HIGD1B, CARD16, KIF15, RYR1, ERG, CAVIN1, IRAG1, MAPK11, LEF1, FOXC2, ABCB4, ATP8B1, MAGI1, CSF2RA, ZBTB46, ID3, PARVB, FMNL3, XAF1, DUSP6, SSTR2, CHRD, HRC, CD248, CNN1, TBXAS1, ADRB1, CSRP2, TNFRSF10C, PPP1R14A, KIF26A, HAPLN1, CBR4, ACVRL1, CDC50B, GLI2, ADCY7, CENPB, ADGRG6, GAS2L1, FPR3, ATP10A, VASH1, CHRNE, TRIL, KALRN, ENPEP, AKAP13, ECM2, PCDH12, PDGFA, SLFN5, APLN, ACAN, QPCT, AVPR1A, RAPGEF5, DLX5, TMEM204, YPEL2, APOBEC3C, GIMAP7, PRRT1, WAS, PAQR8, MAML3, RANBP1, CYTH2, SMIM10L2B, RCN3, TESC, STK32B, SRGAP2B, CD36, GPM6B, HSPG2, DOCK4, CHST13, ADCY1, SIPA1, SLC18B1, MGLL, PGM2L1, MPRIP, ELK3, REM1, EXOC3L1, ARHGAP6, INPP5D, LMO7, NRXN2, ACTG2, GAS2L3, ELF1, INHBA, PHLDA2, ADAMTS2, PLLP, CD93, TNFSF10, TPM4, SPINK5, EFNB1, HLA-DRA, NRN1, ARHGDIB, HRH1, ARHGAP26, CAVIN2, SLC2A6, TBX2, NRROS, APOD, SYNPO2, SLC12A6, PABPC4L, KNOP1, SYNE3, HOXC4, GIMAP4, STARD8, CSPG4, GUCY1A1, AFAP1L2, PKIA, MGP, FOXL2, BICD2, CASP1, CCM2L, ASF1A, GJC1, EFHD1, STAT4, ADGRL2, FAM241A, HYAL2, KCNAB1, LHX6, ARAP3, GFAP, MICAL2, ROBO4, RBM20, SEMA6B, SLC9A5, WRAP73, PROB1, CH25H, ESAM, IGF2, SLC24A3, FOXD2, GATA2, FSCN1, MPZL2, SPOCK2, RUNX1T1, SGO1, GNGT2, HIC1, RAMP3, SERPINA5, NXPH4, ARHGEF17, DGKZ, ADM5, NHERF2, ACTA2, IFFO1, IL3RA, SMTN, HTR1F, LRRC32, GPSM3, INKA1, PLPPR4, OR51E1, MAP3K7CL, ZNF597, PTPRG, GRM8, OSBPL5, INMT, RALB, CLEC11A, TNFRSF21, MLKL, NOSTRIN, CDH5, CD99, DLL4, ZNF521, TPPP3, THY1, ABCB1, ELMO1, OLFML3, COXFA4L2, APOL3, ITM2A, C1orf115, TEK, SLC52A3, CAV2, TFEC, NFATC2, S100A4, ABCG2, KCNE4, MYH11, RUNDC3B, PLXNA2, DLC1, FLT1, EPS8L1, SNAI2, KCNN3, TINAGL1, RGS12, LIMS2, LMO2, CDH6, ITPRIPL2, CCDC88C, FLT4, GPC2, EGFLAM, PEAK1, GBP4, DLGAP5, TLL1, TAL1, SH3BP5, CPE, DENND11, HLA-DQA1, HECW2, ETS1, TRIM5, APOL1, SPON2, DOCK10, MSMP, SLFN13, F5, PDE1A, PDCL, RASIP1, CABP1, COL1A1, HTRA1, PRRX2, FOXC1, C1orf54, ANKRD50, FUT1, CDT1, DLX6, MYO1B, SLC43A1, SLC38A5, LAG3, TCF4, MMP9, FILIP1, NEDD4, KLHL6, FAM78A, ESM1, ATP8A2, AFAP1L1, THSD1, LGI2, GJA4
Column: 41598_2021_97970_MOESM4_ESM.xlsx-SuppTable3C_UPREGULATED-ENSEMBL_ID
Caption: Supplementary Information 4

Paper: PMC8458546 (part 1 of 2)
